Paper: PMC2072938
Source: Rummagene, which extracts columns of genes from supplementary tables. Genes are given as human symbols even where the study used another organism, and not in the table's order.

Column: 1744-8069-3-20.nxml--Gene
Caption: The prioritization process generated the candidate gene list shown in Table **1**  High-priority candidate polymorphisms that may affect motor controlDRD2/ANKK1GCH1GLRA1CACNA1SGABR1ARyR1ADRA2C5HT2AGABBR1ADRA2A5HT1ACNR1CHRM1Rab3ASCN4a
Genes (8): ADRA2A, ADRA2C, CACNA1S, CHRM1, CNR1, GABBR1, GCH1, GLRA1
